Gene lists read by software from the paper's tables and supplementary files (Rummagene). Names were converted to human gene symbols, whatever the organism studied; row order is not kept.

Genes (201): KDELR1, COPS4, UTP15, HSP90B1, RALA, RBX1, RIOK1, PGD, RPS4X, CHCHD2, SQLE, DBI, DYNLL2, PCCB, SCFD1, SERINC3, FCRL3, ISCA1, GGA2, DHX16, NAPEPLD, LBR, ABCC4, IFT88, TIMM17A, PPT1, PGGT1B, CDO1, MSH2, CAPZB, YKT6, CDK20, UBE2V2, PAICS, MCM7, IFT56, GSR, SLC7A9, AADAT, CLPP, CDC42, EXOSC9, MARK3, EIPR1, CUL3, PACRG, FAH, ZFPL1, PABPC1, ACY1, ODAD2, ACADM, PSMD6, ALAD, NUBP1, NME7, CIAO2B, ECD, DNAAF11, ERGIC3, RPF1, ARG1, NDUFV1, ATG7, DNAI2, WDR4, NIPAL2, DNAJC19, PIGN, AK7, MYO1E, DNAL1, IFT38, DCAF13, CETN3, TTC21B, MORF4L1, NDUFS2, BRF1, DYNLRB2, CIAPIN1, DRC1, ACAD8, SPAG6, EDF1, ACAD11, DRC8, SUPT16H, IFT172, DPH3, RHOB, SERF2, ALG9, RNF121, DEGS1, DLST, DYNLT1, DNAH3, HIBCH, DNAH1, PRPF31, RPLP0, VPS45, DNAH17, MCM6, GSS, DNAL4, PREP, CFAP20, GSX1, ACAA2, TRMT5, ALDH7A1, OTUB1, UBE2W, CETN1, RPL10, ENOPH1, SPAG16, NSA2, CTH, CDC20, IFT81, RPS15, LIMS2, ADI1, UXS1, CFAP52, IFT122, DDX49, ARL1, UAP1, LRRC23, YARS1, SLC35A2, HGD, PSMB6, A4GALT, DDX52, IQUB, DUS1L, MGST3, CTSE, EIF3A, DDX47, GYS2, AGA, EEF1G, ETFB, AGTPBP1, ZMYND12, L1CAM, ACOX1, RPS21, STX16, PBDC1, PSMB3, ETFDH, CAP1, RAP1B, DNAH10, CHAC2, ACADSB, MCM8, GLTP, DRC3, CCT2, FIS1, DNAH6, DNAAF10, WDR35, SGK2, UBE2J1, TBCB, NPEPPS, ATP6V0B, TRIM24, NME5, MSH6, IFT80, DNAH2, POLR1C, GNAO1, PES1, PSMD12, GNAS, RPL36A, DNAH7, MKLN1, GDA, TTLL1, HSPE1, EFHC1, EEF1B2, DNAAF1, ACMSD, PSMD8, PNO1, NOL10, PSMD3, PSMB5
Column: mmc1.xlsx-S-Z-Gene_name
Caption: Multimedia component 1

Genes (179): CDC20, CETN1, PGD, LBR, GDA, PRPF4, NAPEPLD, IFT81, DNAH7, TRMT5, SNRNP70, ARG1, CWC25, MAF1, DDX49, DNAJC19, RIOK1, FIS1, NDUFS2, RPS23, CHCHD2, EDF1, MGST3, PREP, SLC35A2, SQLE, SPAG6, FAH, HADH, IFT172, PEX7, CUL3, CHAC2, COPS4, ABCC4, NAA16, ALAD, HGD, ACADM, RPS9, YKT6, MSH2, NDUFAB1, UBE2V2, CFAP52, MSH6, SUPT16H, AMT, BCKDHB, PCCB, DHX16, RBX1, ACAD11, MCM8, ACAD8, PRPF31, PRPF19, DCAF13, MCM6, RAP1B, PSMD12, DNAH6, ACY1, PNO1, DHTKD1, ACAA2, DNAH17, SGK2, DPH3, PTP4A3, DEGS1, NDUFV1, CIAO2B, RPS21, WDR35, ATG7, AGTPBP1, A4GALT, TIMM17A, WRAP73, RPS13, UBE2W, RPS15, GSR, COPS6, OGDH, HIBCH, EEF1G, GNAO1, ARL1, RPL36A, DNAAF1, ACMSD, YARS1, AASS, DNAAF10, ODAD2, SCFD1, PBDC1, PIGN, ISCA1, KDELR1, EXOSC9, ABCC5, RHOB, ETFDH, ALG9, RPL10, DBI, GSX1, CDC42, KYNU, FCRL3, NFS1, ETFB, ADI1, DHCR7, IFT88, DUS1L, PRDX3, NUBP1, SLC7A9, EIF3A, CFAP20, UBE2J1, ALDH7A1, HSPE1, DLST, CDO1, RPL12, NPEPPS, BRF1, AADAT, RPS16, CETN3, ERGIC3, MCM7, CAP1, DNAH2, ACADSB, ECHDC2, PPT1, NOL10, SERINC3, GYS2, RPS4X, IFT56, L1CAM, SNRNP200, MCCC1, DBT, CCT2, PABPC1, ATP6V1B1, CLPP, RPLP0, RPF1, RNF121, SERF2, NIPAL2, TUB, PSMD3, PAICS, PANK4, KIN, DNAI2, PRIM2, DNAH1, HSP90B1, RPS18, RPL32, CIAPIN1, EIF3L, ATP6V0B, CAPZB, UXS1, EEF1B2, UAP1, GSS
Column: mmc1.xlsx-M-Z-Gene_name
Caption: Multimedia component 1

Genes (44): PRDX4, IFT56, HSP90B1, DNAH10, DNAH2, TUB, ODAD2, AK7, RPS21, DNAH1, CFAP52, MSH2, RPLP0, CAP1, CDO1, AIFM1, RPL36A, SPAG16, RPS25, EIF3L, DNAH17, IFT80, EEF1G, HSPE1, RPS15, DNAH7, IFT88, RPS16, COQ5, EFHC1, IFT172, HIBCH, DYNLRB2, CFAP20, SPAG6, EEF1B2, TTC21B, WDR35, DNAH6, SNRNP200, DYNLL2, MARK3, DNAH3, DNAAF1
Column: mmc1.xlsx-M-S-Gene_name
Caption: Multimedia component 1

Paper: PMC7798445
